Source: Rummagene, which extracts columns of genes from supplementary tables. Genes are given as human symbols even where the study used another organism, and not in the table's order.

Genes (1456): ERC2, FOXO1, DGKH, HRH4, EGFLAM, ZIC4, SUFU, GOLGA5, MEIS2, MTMR7, RCN1, MLANA, HTRA1, FAM117A, ZNF423, STAC, RAB18, WDR70, PCDH9, DDR2, CAMTA1, NEK6, MYOM3, TTC8, RBPMS, SMAD5, ERGIC1, PTP4A2, ZFHX3, BBS9, PDE7A, GRID1, EPS8, ALK, GPD1L, TCF7, MED13L, SLC39A14, ALDH1L2, PTPN14, CD80, TMEFF1, LRRC23, OAF, FBLIM1, GRIK3, UACA, EHMT1, KCNK5, SORCS1, GPC4, LARGE1, BCAR3, DLGAP4, PTPRQ, MOK, COL13A1, SLCO5A1, NFAT5, SCD, THSD4, AP1M1, DRAM1, FGF5, FERMT2, CLSTN2, RAD21, APOBEC2, ADK, SIGLEC5, TEAD1, PORCN, PDZD2, ELOVL7, GNAI1, ACTR2, LIMK2, FRMPD1, TARS1, USP3, PCSK6, MLXIPL, SHISAL2B, WARS2, NPEPPS, EEPD1, KMT5C, EBF1, AK5, POU5F1, DDX47, RASSF3, TNRC6B, CAPN2, MADD, RIMS1, SALL4, GNA15, BRD1, SLC2A13, ABRA, SLC25A36, PALLD, TEC, VEGFA, SYT1, RYBP, EPHB1, PTPRE, PLEKHA5, ARHGAP8, COMMD7, CD9, CDKL4, SAXO6, TMEM108, KLF13, LEFTY1, SLC6A15, PCNX1, CRYBA1, SNTG1, TANC1, JUN, JAK2, SVIL, ABHD2, HS6ST2, TNS1, PCDH15, NCOR2, PARD3B, RHD, SEPSECS, SERPINI1, BCAS2, MZF1, CSMD1, AKAP7, STON2, PTCH1, CPEB3, ADGRV1, CRYZ, NR6A1, LEMD2, CMKLR2, DPPA4, PARP14, SMAD2, CHCHD5, SLC35B4, CCND1, NEDD9, DTWD2, HEG1, USP9X, PTPN12, CALCOCO2, MYO18A, NAV1, SLC28A2, SEMA5B, GLRX5, ANO6, MEF2D, PDE4DIP, PHLPP1, FOXN2, PLIN2, CRYBG3, ZFYVE27, SLC25A16, AKAP12, OOEP, EML4, ZMYM5, RIPK3, KDM1A, IKZF2, FTSJ1, LGALS8, DDX10, HESX1, ATP8A2, RUNX1T1, MMP20, PHLPP2, B3GNT2, SEZ6, VSTM2L, MCPH1, EXPH5, PRKAG2, SYN2, LGR5, KRT77, FGD1, FKBP15, PDGFRA, LMX1A, CADPS2, CLTC, TNIP3, USF1, RIN1, PFDN1, PTK2, CDYL2, SNTB2, YWHAH, SEC62, RADIL, GPC6, STOX2, PARVB, SESN3, TMEM220, SPATA1, GLRX3, BTBD9, HSPA13, L3MBTL4, TANC2, SPESP1, HS6ST1, LRRC41, SH3PXD2A, TRIM71, HES1, SLMAP, UBL3, SEMA4B, TRIM24, SOAT1, CDK5R2, SNX10, ARMC9, LARP7, TUBA1C, KCNMA1, BMP4, MSGN1, MRPS5, ROR2, PCDHGA12, TAL2, FRMD8, FNDC3B, CLTB, DDHD1, GADD45G, RALGAPA2, OSBPL3, BAMBI, ANKRD13A, DNAJC3, SHF, ALDH1A3, TYRO3, IMMP2L, GFRA1, MYCN, CUX1, MSX2, GPT2, DAPK2, KRTAP9-9, SERP2, CDH13, ZCCHC10, ADCY5, NFE2L2, SGCZ, PTPN3, PKNOX2, SUZ12, CALN1, ARID1B, DOCK7, SLC2A1, ZNF568, ELOVL6, CASZ1, KCNG1, GRAMD2B, PARD3, PMFBP1, SCARA3, MYH9, NT5DC3, TRIM44, SLC38A11, RALGPS2, PRKAR2A, PCDHGA6, LDB1, SLC10A7, BBX, NKAIN1, SORBS1, PPARG, ETS1, KCNS3, RAB27A, NDUFA10, PCYT1B, PIK3AP1, NEDD4L, MYO1D, SGCE, ALDH4A1, GRIA3, GPD2, NCOA1, SH3RF1, ROBO1, GTF2A1, SMAD6, ZMIZ1, FGD4, SIRPA, CSRP2, EGLN3, SPIN1, FGF14, CDC42BPB, EXT1, PHF19, FGFR2, COL18A1, BCL2L1, ZDBF2, TBC1D1, TRAPPC9, TM9SF4, IL33, ARHGAP15, BRINP3, CLMN, ADAMTS18, REEP3, MAP4K3, SDK2, CD300E, CACNA1D, GADD45A, SELENOK, STX16, ACTN4, LEKR1, CTNNA3, VPS54, DOCK2, GALNT1, SCCPDH, GNAQ, SMYD3, DAAM1, ASXL1, HABP2, ST7, SYK, ABTB3, EFNB2, SPRY4, ENTHD1, ZIC2, RAB3GAP2, CCDC25, DOCK1, JPT1, RBM27, SEC14L1, PURA, GJA1, SLC7A7, TCF7L1, TRIM33, PIK3R5, MOAP1, KLHL24, SLC6A1, IGF2, FLT4, VRK1, ALG13, GRM3, CACHD1, TTC7B, RIOK1, C1QTNF3, PIKFYVE, RHPN2, YEATS2, MYH13, ARRDC3, GSTA3, RAPGEF5, CXADR, HELT, FOXJ2, STK3, ACYP2, GTF3A, SLC41A2, LGI1, SMAP1, SERTAD2, UBE2G1, NMS, UTRN, PAX1, QRFPR, GJB3, ZDHHC19, TCF12, RHOF, TMEM131, RTL6, NRG3, CYP19A1, DRC8, EIF4G3, LGR4, PATJ, USPL1, CGA, YEATS4, TIAM1, LPP, TSPAN18, IFITM1, DCLK2, F2RL1, GLOD5, ATF7IP, CDYL, DUSP4, RIPOR1, ALCAM, YES1, GABRE, TBL1X, ARHGAP12, HEPHL1, KIF14, E2F8, CEP350, BTG1, ACSL1, CNOT6, CHST3, SPRY2, MDFI, COX4I2, PRDX6, ETV5, SLC23A2, DMRT1, MICAL3, ADRA2A, MAPK10, CYFIP2, HIVEP2, BMAL1, ACO1, CLDN3, NDRG3, FARP1, CDH4, ARID3B, MKNK1, MMAA, KCNMB2, ZFAND1, PREX1, CDK6, ACSL3, ADAM23, SHB, CDCA2, DPP6, RFX4, MFGE8, FILIP1L, EHD1, PPP2R2B, NUP42, LMNB1, THUMPD3, SFMBT2, CDKN2AIP, FYB1, BCAT1, FAM107B, GATA1, TRIB1, MYBL2, ANK3, SMARCAD1, SMG7, IGF2BP2, CCL25, TRPS1, ARID1A, GRM7, NOCT, FOXN3, GTF2I, MANBA, ABCA13, UPP1, NHEJ1, DENND2C, IRAK3, DCBLD1, LARP1, UGGT1, VGLL4, FBXO32, RIMS2, ANKRD26, BCOR, LRCH1, TPM1, PRMT9, FHOD3, EMB, HS6ST3, TLE4, ENOX1, PLEKHG1, PHF21B, HPSE2, AGPAT3, PITPNM2, USH2A, PLCL2, PDLIM1, KLHL5, MUC19, PRKCI, DDC, SLC44A3, MITF, SUSD5, IRF2, MTHFD1L, MDM4, LRRC38, PGM1, TGFBR3, SLC7A8, KIRREL3, NUCLEOLIN, SPARC, LHFPL2, ANXA6, KDM7A, IL17RD, AK7, N4BP1, EFHC2, CHST11, NHLH2, WSB2, TIPARP, DNER, P4HA3, JAM3, TMEM14A, SLC4A1, MANBAL, CNTN5, GOLGA4, SEMA6D, FAT2, SCARB2, CSGALNACT1, CLEC16A, TBK1, ECT2, SLC22A23, GSK3B, NEDD4, CACNG7, PHOX2B, ITPR1, ERRFI1, RNF144A, NUDT4, PDE4D, ANKFN1, CDH1, KDR, BSX, POLR3B, PDE5A, PPM1A, TMEM132C, GSDMD, PBX1, CACNA1A, MAX, MGST2, PDGFD, SPINK4, RASSF2, PRKN, OLFM3, PREX2, TNFRSF19, PLEKHF2, CSTF3, CNTNAP2, TET1, LUC7L3, NFIB, PLB1, RIT2, UBE2Q1, HS3ST5, DACH1, RGL1, ZFP42, ZMYND8, OTX2, CHGA, XPO6, HNRNPR, TMC7, SMAD1, SASH1, MAP2K6, EED, EGFL6, BICRA, GRM1, AMPD1, NECTIN1, CALM2, CDC42SE2, OBI1, DOCK5, FAT3, PTGES, LIMCH1, NTN1, ROR1, VSTM2A, VTI1A, MACF1, IL6ST, NUBPL, WNT8A, SCG2, COBL, SGK1, PLCB1, PIP5K1B, FAM13C, PHC1, GSR, DENND4C, DAB2IP, LRRN2, TNFRSF21, CD44, BARX2, SIX3, SLC25A46, LRRFIP1, RBM47, MAP4K4, CD38, ASPA, KLF5, LIX1, E2F2, DOCK4, TLK1, SBK1, TNS3, RIPK2, CCNL2, PIBF1, PRPSAP1, CYB5B, SLC4A3, AHCTF1, CCDC38, ELMO1, NT5C2, RYR2, MYO1H, KANK4, XPNPEP2, AGFG1, CSRNP3, CDH8, RAB6B, SRGAP3, TMEM17, TSLIG3A, KDM2B, VPS13C, HPGD, F2R, PGAP1, PARD6G, BMF, SLC17A9, CTNND2, GALNT10, PAXIP1, GSC, RIF1, FSCN1, LHFPL6, BAZ2B, WNT3, NRXN3, PDE1A, MAP1LC3B, CCNE1, UBAP2, RAB11FIP4, DSCAM, NPL, BACH2, MSH6, GALNT7, TIGD4, NDST4, RNF216, ITPR3, STING1, MAPKAP1, RB1, PECR, CDC42EP5, SPOCK2, SLCO1C1, NOS1AP, ATP1B1, EEA1, ALMS1, DHRS7, FOXA2, ACADL, FLNB, BOC, COX10, TKT, SOX13, SLAIN2, RTN4IP1, PDPN, ELF3, MREG, SPRED1, DNASE1, NSF, PIK3CD, TRMT2B, SEC11C, PRLR, PIGK, GPBP1, KLF3, NCAM1, EPHA4, BUD23, EN2, TMEM51, SLC9A9, AEBP2, USP48, PLS3, PHF21A, EIF4EBP1, RFFL, MLXIP, LIFR, HELZ, MRPS28, NF2, HSP90AA1, ASS1, PIK3C2B, ADO, PPP1R9A, PLXNC1, PKIA, PEF1, TLE3, CRTAC1, SPTLC2, CRB1, GLI2, ITGB6, UAP1, MACROH2A2, RALB, FOXR2, RRM2, GNS, NSG2, HORMAD2, ALG6, CNPY1, SALL1, IQCK, LBH, ENPP2, NMNAT2, NOTCH2, IGF2BP3, MCTS1, PCDH1, CXCL12, NRXN1, INPP5A, ABL1, NFATC2IP, FIG4, PGBD5, RPS6KC1, OXR1, MYO3B, UNC5B, ATG16L2, MACROD2, CD28, BCR, RTKN2, RAB28, PLEKHA7, MORC1, MKRN1, FNBP1L, MED27, FANCL, ALDH7A1, WAC, ASB4, TMEM65, RGS12, AGTPBP1, HMGCR, ARID5B, FBXW11, CBFA2T2, KIF26B, CDH3, DYNC1I2, PRKCB, ABCB5, PDE3A, CCND3, PIM1, MYL12B, GPR39, TGIF1, ACTN1, NFASC, NPM3, SLC25A33, PRICKLE2, ARHGEF3, DOK5, MYL7, MMP9, ARHGAP26, TMEM154, STX8, ZIC3, OGT, PTMA, TLN2, FHIT, PTP4A1, PACRG, CHN2, PIGL, INPP4B, WDFY3, MESD, SACS, GOLM1, MRAS, AGTRAP, DENND5B, ANKS1B, TBC1D8, FBXO36, TNS4, CDC37L1, FMR1, STRAP, STIM1, GRB10, ABR, PTPRA, IMPA2, NDUFS4, PGD, NR3C2, PLEKHH1, HSD17B2, GABRP, POU4F3, HLF, CHD7, KIF18A, UFC1, ADCY9, GORASP2, DCAF11, RPS6KA1, LOXL1, TPK1, SINHCAF, XYLT1, IZUMO1R, ID3, CSNK2A2, FAM163A, LRIG1, MYO1E, FAM110B, LYPD4, ZYG11B, RAB12, ANKRD28, KIRREL1, SCD5, SOCS3, LLGL2, FAM20A, CRADD, AMPH, IFNAR2, TMPRSS11D, ABCA5, FBXW4, ARL4D, TJP2, MVK, PLEKHA1, MBD2, F11R, ETNK1, ASTN2, FRMD4A, TNRC18, S1PR1, NSUN7, EEF2K, SMAD7, GRAMD1B, EMX2, ENAH, ZBTB44, SLC25A13, DIDO1, NXNL2, LRRIQ4, FAM124B, MUL1, SNAI1, IGF2BP1, POU2F1, DOCK9, NOTUM, ATL2, ACTB, ERMP1, BLNK, BCAS1, TET2, DISC1, RAB38, DCC, MSRB2, RPS20, STAT4, TPD52, GRP, FOXP4, FSTL1, CUL2, BCO1, MEGF11, MOGAT1, MALT1, MAPRE2, ATF1, DPPA2, GATAD2A, DSE, TNIK, CACNA2D1, NOP58, SKAP1, CYBRD1, LY86, AUH, SLC35F1, ENTREP1, ANKRD44, UQCRH, TFRC, PUM1, ZCCHC24, SYNE1, AFF1, GINS3, HMGA2, TRIO, CDH20, HMGXB4, LNX1, SPRED2, P4HA1, NPSR1, NSMAF, FCRL5, KCNB1, CGNL1, JARID2, PLA2G5, RAB3B, PARP11, ADGRA3, ALPL, EZR, HOXB13, RABL3, ID1, KMT5B, RHOJ, DIPK1A, AGPAT5, PMS1, NPAS3, GPC3, GZMA, CPNE5, PPFIA1, F10, ADIPOQ, MAP3K3, ALDH18A1, LRP2, SPNS3, NAF1, INO80C, TSC22D1, PRICKLE1, LEMD3, ZBTB16, MICAL1, PDPK1, PCCB, CAP2, AGK, RELL1, RTN1, ESRRB, CORIN, KCTD16, AUTS2, UBE2V2, ABCC9, ST6GALNAC3, RPP25, KDM3A, CSNK1E, DENND1A, LY75, BASP1, CDC42EP3, ECE1, TBC1D14, PLSCR1, CEP68, LAMA2, TBX3, MDGA1, EXOC4, EYA1, SYT7, PURG, MYO10, RREB1, CHKA, ARL15, SMARCA2, DLC1, AP3B1, YPEL5, SLC14A2, CPE, NANOG, EXTL3, FUBP3, CDCA7, RSPO3, TRIM26, ADNP2, MYOF, NDUFA8, CSRP1, ASNS, PDZRN4, PTPRN2, TTLL11, AFG1L, SLC12A9, OSBPL10, GIP, OPCML, SPSB1, PPP3R1, ATP6V0A1, ZMYM3, MRPS23, CADPS, ADAMTS8, EOMES, ZBTB45, DMD, CHD9, ABCC4, RPS6KA5, LMTK2, ZBTB40, NFATC4, MAGI2, KALRN, PLCE1, IL6R, EXOC6B, RIN3, CFDP1, RTN4, TCF21, PRDM1, DHX35, IPCEF1, RLIM, PRDX1, RSPO2, GJC1, EPHA2, KLF9, SLC18A1, UBXN8, GCLC, CDH5, NSD1, CSNK1A1, RAI14, APBB2, RRM1, TACC2, FBXL3, GRIP1, GALNT17, ZBED3, TBCEL, FNBP1, SPP1, LIPC, PRDM14, SLC25A4, FTO, SPOCK1, PCNX2, IFT57, FGF6, FYN, ADGRD1, PGLYRP3, B4GALT1, RTTN, ARMC3, MEF2C, STARD3NL, EPS15L1, HAS2, CTBP2, SH3GL2, GPR37L1, PRKCE, BIRC6, RNF182, STARD13, B3GNT7, PAX2, IER2, DLGAP3, ITGB3, ARHGAP21, LIF, GREB1L, ADAM19, RNF111, LDLRAD3, ADGRL3, CHSY1, ROCK2, IKZF1, DARS1, ATXN7L1, AAK1, VWA5B1, IQGAP2, FOXK1, CAPN11, PRKCA, RNF168, SIX1, GNPDA1, OLIG3, EPM2A, NFIL3, PAWR, AKNAD1, MSI2, WAPL, RSBN1L, HPCAL1, PPP1R12A, TMEM132D, B4GALT5, ELOVL2, NCOA7, ZFYVE1, DAP, TESK2, THBS2, WWP2, MECOM, MTHFD1, ACACA, PUS7L, PTGFRN, ROBO3, FRS2, NCOA3, DSP, FBXO15, SCHIP1, CCDC160, AMOTL2, RPTOR, PMAIP1, ZFP36L1, TIFAB, GMDS, CTNNA1, AP3B2, YWHAQ, FEZF2, RNF220, SLC15A1, MGAT5, NRF1, CRBN, EPHA6, LMO2, GTF3C6, TPM3, DET1, GK5, FMR1NB, VPS41, PLEKHM3, ZSWIM6, SESN1, TNKS, RARRES1, PPFIBP2, THAP1, ACVR1, LRFN2, TRIM25, IDO2, THADA, DAAM2, BRPF3, HTR3A, GFPT2, LRRN4, SLC6A6, GLUD1, PREP, TMEM212, LAMC1, DIP2C, SGMS1, UGT2A3, SOS1, CITED4, SMYD1, PHLDA1, HDAC4, MARK3, DST, PRKG1, CYB5A, ADARB2, COL28A1, NRP2, FOXP1, OVOL1, PRF1, ARHGAP29, GTF2IRD1, RAPGEF2, CTCF, LEFTY2, LRRC8D, RBPJ, COL12A1, PKD1L2, NRROS, SP4, NAV2, MGMT, RYR3, KIFC3, HUNK, BANK1, SMTNL2, PNKD, TSR2, NTRK2, FGFR1, REV1, DLGAP2, KIAA1217, DSC2, SCAP, ARL4C, FNTB, MCTP1, ABCA4, ISX, UTF1, ITGB5, KCNQ5, MDFIC, NEURL3, TSHZ2, VANGL1, L3MBTL3, CKS2, CCKAR, MAPT, BBS4, SIK2, GCNT2, NTM, KIF11, HNRNPLL, CASQ2, SLIT3, CLNK, SLC29A1, SULF1, NF1, AP3S1, ACVR1B, NID2, TRIM2, TRAF3, CLDN4, HRH2, STX11, OSBPL6, HAND2, FAT1, ARHGAP10, PLIN3, LANCL1, H1-10, KLF4, PCCA, IFFO2, DTNB, TET3, RBMS3, ITGA9, RRN3, IQGAP1, PALM2AKAP2, RAPGEF1, PDE1C, ITGA6, NALCN, ARIH1, FAF1, TMPRSS11E, FGR, SDK1, PTPRG, HNRNPU, NBEA, RGS7, LPAR1, NDFIP1, GPA33, LRIG3, CDH2, CCND2, CRH, G3BP2, FZD5, TTC27, PWWP2B, KIF16B, MBOAT2, DLGAP1, FSTL4, PLEKHA4, SLC2A3, EPSTI1, SESTD1, KIF21A, CACNA2D3, PTPRT, ODC1, CBX7, AGPS, CHST10, HERPUD2, PYCR2, CEP55, GCM2, STK11IP, MAMDC2, MED26, KDM5C, RANBP17, BTG3, AMBRA1, SAMD7, EFNB1, ZBTB7B, GGTA1, ETV6, PRDM2
Column: supp_29.12.1239_Table_S4.xlsx-Gata6_vs_O4_S2_Nanog_K4_Esrrb-Unnamed_10
Caption: Supplemental Material

Paper: PMC4495396 (part 2 of 2)
